Paper: PMC7803531
Source: Rummagene, which extracts columns of genes from supplementary tables. Genes are given as human symbols even where the study used another organism, and not in the table's order.

Column: aging-12-202151-s001.xls-Table_S1-Unnamed_1
Caption: 2124 significantly co-expressed genes with EMX2OS in KIRC (r > 0.4; p < 0.001) (**Supplementary Table 1**)
Genes (1756): FAM8A1, SNRNP200, PAQR5, TXNDC16, SPAG9, ATP8A1, TBCK, PGAP4, FAM171A1, ZFP1, ZNF839, GID4, TTC12, SLC6A19, ZNF615, BRMS1L, RUNDC3B, BLOC1S5, ADH5, POLI, NLRP14, ZNF280D, TBC1D15, RORA, JKAMP, AIF1L, EIF4E3, HABP4, SYNE1, MRPS14, ZBTB5, KIAA1614, UBE4B, DNAJC27, TTC28, ARHGEF7, CPEB3, C6orf47, FBP1, FITM2, ABO, SARAF, PCMTD2, REV1, SLC22A11, KIAA1958, FBXO34, CIT, CWC22, SPRING1, TUT4, MMAA, SLCO2A1, ALDH1L1, RPL7L1, NBEAL1, OTUD7B, MFSD8, EZR, MED21, ZNF366, SHMT1, TAL2, ZKSCAN8, NBPF1, STX3, DCTN6, CLBA1, TMEM200A, BBS7, FCHO2, CLIC4, NDUFS1, MAPK1, DSCAML1, GNE, AASS, MAGEE1, ZNF549, ZC2HC1C, ZC3H14, HELQ, C17orf75, PLEKHA7, CREBBP, DDX1, RBL2, PM20D2, HIF1AN, VAMP2, HIBCH, DENND1C, TIRAP, SUGT1, ACOX2, KAT5, CBR4, AP2B1, GOLIM4, JUP, GHR, AKAP6, ZNF407, DMGDH, ZNF573, STUM, ZNF91, DHDDS, FRMD3, ZNF620, SLC1A1, FBXO48, WDR19, TYW3, PPP6R3, LRRC8A, HUNK, TIMP3, BTRC, CPEB4, EML5, CDKL1, UBE4A, CCDC85C, WWP2, ADD1, KIAA1549, BBS9, SLC25A42, ZC3H13, PLRG1, SLC5A12, EPC1, RNF13, PSIP1, MTMR12, ASRGL1, GCNT2, MICU2, PIK3R4, ANKRD33B, GIN1, BAHD1, SLC41A1, WDR5, CCNG2, ZNF318, KYAT1, SIRT3, DHX9, DFFA, DNAJC11, VEZF1, MYO6, LLGL2, ZBTB40, CDH16, KIF16B, SLC5A1, BLTP1, BKGD, CLSTN1, GGNBP2, STXBP1, ZNF433, SNX1, SIK2, TFEC, TM7SF3, SOCS7, HOOK1, C16orf86, PCF11, THTPA, RBM8A, GFOD2, TMEM125, TRMT61B, RIC8B, SNRNP48, ACMSD, SPATA18, RBM23, FAM149A, ASPA, RNF5, ZNF684, SHLD2, RAB40B, NUP214, ZBTB44, POMT2, SLC17A1, SLC60A1, GOLGA1, MTNAP1, UBR3, SIRT1, CNPPD1, ZNF583, HIPK2, ZNF383, PRKAB1, ZER1, SNED1, CALCOCO1, MACO1, ACE2, DNAH7, TBC1D4, DARS1, ABRAXAS1, ADNP2, PIGH, NAF1, KIF3B, MED9, EPN2, CEP104, SWT1, SFXN1, KAT6B, UNC119B, UPF2, PPARA, SHANK3, CCND1, C1orf115, CDKL2, MINDY3, GPLD1, ZNF780B, TMEM106A, AFF3, CCSER1, AKAP9, RETSAT, PREPL, USH1C, MUL1, ABHD1, ARHGEF37, BAIAP3, KLHDC2, TUBD1, KCNN3, RIMKLA, SMCR8, CRYZ, PDGFD, DIRAS2, PKLR, NEMF, ZNF214, CALCOCO2, IGIP, EPAS1, DDO, GDF6, ZNF704, HSD17B8, ARID4A, MYLIP, MTO1, GPRASP2, PHYH, TTC5, NCOA1, PCLO, ZNF462, PIGV, VPS13D, EMCN, NOSTRIN, LGALSL, DNAJC16, NRG1, RRAGD, USP27X, ZHX3, NEDD9, TMEM232, COG8, STEAP2, EPHX2, TRIM23, CRYZL2P-SEC16B, LRPPRC, CDS1, FBXL5, RBM47, AGPAT3, ELP4, FRA10AC1, IL17RD, SYNE2, FBXW4, ABHD17B, AFF1, UNC13B, SAMD5, HSDL2, TRIB2, NCR3LG1, ZNF791, TRHDE, FAHD1, SPX, FBXO3, AGAP1, MTMR11, TRIM6, YPEL1, KIAA1328, ZNF763, CTC1, ZNF776, ZNF181, TRAF6, MFAP3L, GNA11, PKP4, NMRK1, SP2, JAK1, ADM2, ARFGAP2, GPATCH8, CTCF, ZNF543, RHPN2, DYM, SPTLC2, ZNF555, HNMT, AMDHD1, SLC27A2, ABHD6, MASP1, PKHD1, ASH2L, FAM227B, ZFYVE1, GHDC, RSPH3, PAQR7, GAPVD1, GIPC2, ADCY5, NUMA1, PDSS2, ARL3, WASHC2C, RGS9, GLYATL1, WLS, BCKDHB, MARCHF6, MAPK8, STX7, UFL1, PPP6C, RPUSD4, BPHL, SPEN, ACLY, TMEM80, STOX2, TOGARAM1, PER2, IFT54, SLC17A4, SLC46A1, RNF20, MCCC1, PDE2A, TOM1L2, ING3, APOOL, FBXO15, EPG5, ZCCHC14, SERP2, ADGRV1, RNF43, SNX4, MBD5, VPS13B, SLC22A12, GABRG1, KSR1, VAPB, DISP1, ENAM, AGL, SLC16A12, TMEM252, MDC1, PANK1, TRIM39, ETFBKMT, ACADSB, ZNF429, KL, ODAD4, ZNF790, MICAL3, LDHD, OTUD7A, INSYN2B, EIF5, FAM149B1, HSPA1L, SLC22A2, NEK9, ZNF772, TEX10, KIF3A, TSHZ1, TRMT2B, ZNF737, ANKRD12, COL25A1, KDM6B, CFAP418, ANKS1A, GPALPP1, MTARC1, TMT1A, TOB1, EHHADH, FGFR3, CBX7, TMEM72, B3GALNT1, ZBTB21, SH3YL1, CTNND1, TMEM8B, CGN, ITSN2, L2HGDH, CIMIP6, MAML3, DHX40, MOAP1, LRRC19, CLDN2, PTH1R, NCKAP1, MTM1, TERF2, CRAT, VPS11, GRAMD1C, TTC38, STPG1, SNIP1, DNAI7, KANK3, WDR33, RAPGEF1, SNX29, PECR, KIAA0586, HMBOX1, ZNF250, ENTPD5, PLCL1, TCTA, RCOR1, TNK1, SLC5A10, BCAS3, KLHL9, RNF19B, KLF8, NEDD4L, B3GALT9, ZNF671, CDC42BPB, SMG6, EYA3, ZXDC, DYNC1LI2, PCM1, FZD4, MPHOSPH8, PEX11A, PCNX1, HDAC5, SH3D19, KIAA0232, MYO9A, WDR11, MUC4, OARD1, ARHGEF16, PABPC4L, INO80, EXPH5, DCAF7, UVRAG, SLC28A1, NFIA, ARLN, GPHN, FUBP3, A1CF, MCF2L, SLC5A8, PIK3C2A, COBL, GAREM1, VTI1B, GALNT18, ZNF346, GARRE1, ECHDC3, ZNF699, CYP4V2, BORCS7, C1orf210, TCEA3, PPP2R2D, USP19, THNSL1, WDFY3, TMEM150C, ENTPD8, CCDC198, AKT3, AFG3L2, DMRTA1, PDE7B, ACO2, CHDH, GPR108, POLDIP3, AGTR1, FAM107A, UGT2A3, RSBN1, CDC23, LRBA, DENND4C, PLEKHA2, LMO7, YTHDC1, ZBTB4, CRYM, AMD1, EXOC8, PDK2, VRK3, TMEM135, FAM120B, TENT4B, THRA, TRAPPC8, SLC3A1, PHLDB2, ENPP4, PLEKHM3, PPP1R21, CWC25, TTC7B, ALG9, INPP5A, RAG1, GAB1, STARD8, PAFAH2, DMXL1, HLF, FREM2, SH3BGRL2, RAB11FIP5, KLHDC7A, ACADM, ENPEP, TRIP4, CAB39L, WDR20, GABRB3, AMOT, AFMID, RIPK4, LHFPL3, ALG11, EIF4ENIF1, RHOB, NDRG2, CHM, DDX42, ZMYND11, EDAR, MYORG, GJB1, IRAK1BP1, AUH, PRKCZ, RGP1, DLST, ATE1, RETREG2, MIOX, TRIM2, VPS54, CYB5A, SLC35F5, ZNF585A, MTSS1, ETNK2, APPBP2, BPTF, CDK18, TIMM21, SH3BP4, ERO1B, INPP5F, SECISBP2L, FAM76A, ARNT, PDZRN3, SYNJ1, TECPR2, TRIP11, ARHGAP35, MSRA, HAO2, PKN2, TMED8, MAT2A, SCFD1, KDR, ARHGAP8, ADHFE1, PATJ, THRB, MAPT, KCTD2, DRC4, SLC25A30, ZNF592, BBOX1, SOWAHB, CX3CL1, TTF1, EMX2, NEK11, KLLN, TRPM7, OTUD1, NDUFA10, TBL1X, XYLB, WASHC2A, RNF40, MED22, MBTD1, IMPA2, RC3H1, ZNF585B, ZNF594, NMNAT1, DDX46, OXSR1, NCOA7, CYB5D2, BCKDHA, ACOX1, TARS3, CDS2, ARHGEF40, RAPGEF4, PLPP3, PODXL, SLC6A3, SESTD1, MYOM3, ST13, HEATR5B, MAP3K4, CFAP57, PPARGC1A, STXBP3, C18orf32, RABL3, PTPRB, ABAT, UTP14C, DHX15, GOT1, ESPN, POU3F3, ZNF440, VWA7, KLHDC1, TCF7L2, BRAF, USP8, ENPP5, SULT1C4, BCAR3, SIPA1L1, PINK1, NXNL2, IQCK, KLF7, ZSWIM5, PRUNE2, LRRC40, RASEF, TLN2, AGXT2, CYB5D1, HMGCS1, CCDC149, ZNF112, TMLHE, WIPF2, NUMB, DCAF11, CRYL1, LONRF3, NOP9, SNX30, PDPR, DNAJC28, CDADC1, SPIRE1, SASH1, MYO18A, IBA57, KTN1, CRY2, ACAD11, ANKRD40, PER3, DNAAF9, SF3B1, CDC42BPG, EPC2, BBS1, CDC42BPA, EIF3A, ZC3H7B, ABCG2, KIF13B, FUBP1, NKIRAS1, SLC17A3, MEF2A, SBF2, KLF10, TGFBR3, ALDH3A2, CREBRF, MPPE1, SFXN2, PLEKHH1, MAPK10, MED23, UBR7, SNX9, YLPM1, ILK, PEX19, MICU1, FANCC, ZSCAN31, PLEKHA6, CCDC148, ANKS4B, VPS37D, AP2A2, PRORP, CLCN4, DENND11, GLOD4, REN, ZXDB, KHNYN, CD46, ZNF223, DSG2, RAVER2, PNRC2, ANKFY1, IDNK, FARP1, SHROOM4, MTHFD1, EIF4EBP2, NEBL, TMEM107, BHMT, HSPA4L, SLC44A3, LINGO4, EPHA4, PRRC2B, LARGE2, EFCAB6, IVD, ARMCX3, NFE2L1, LIN7C, DPP4, JADE2, PPIG, SALL1, KCNJ16, ANKS6, CHIC1, MYEF2, ZNF780A, ATP13A4, HNRNPK, TUBGCP3, TRIM10, DIAPH1, UBR1, MRPS31, BUD13, ASXL3, NBEA, ZNF778, TOX4, MRPL50, PGPEP1, CTR9, YME1L1, SERINC1, ZNF827, PIP4K2B, DNAL1, NSUN7, PTPN3, GLIS3, MRPS9, KLC4, EPB41L4A, ALKBH1, FOXO4, VSIG10, MTCH1, STAM2, CHMP1B, ZNF568, COX11, RAB11FIP2, GLUD2, LRP6, SIK3, MPI, SMU1, ILDR2, PAH, BDH2, DDR1, TMEM25, TEKTIP1, DDAH1, COG3, NPR3, ATP5F1A, PAX2, RUNDC1, EXTL2, RNF214, CPSF7, VPS13A, DZIP3, COX15, SMTNL2, PRKD1, SEC24B, GPBP1L1, ARHGAP32, RFC1, GARNL3, RAB21, SHPRH, LANCL1, C6orf89, SMG7, ZNF836, SLC13A2, VPS35L, GYPA, UBXN2B, BCL9, CDC40, TINAG, ACACB, SLC47A1, GSTA4, PPP1R13B, BLMH, SGMS1, ADCY9, TRMT5, IFNAR1, DNAJC1, HERC1, TMEM192, KIF12, NBR1, METTL16, FBXL3, CNNM3, VIPAS39, LRRK2, WDR17, SOX13, XPA, CUL3, CD2AP, C17orf107, SLC6A18, NFX1, KANSL1L, OSCP1, TAF3, FHIP1A, LRRC49, ARHGEF28, ACBD5, PHAX, SGSM1, CRYZL1, TTLL11, VPS52, ZYG11B, RPRD2, EDA, PIK3C2B, ZDHHC6, PIGF, PCK1, ASTN2, HNRNPU, RCBTB1, RFX3, PPP1R26, DYRK3, RANBP10, AP1AR, TDRD7, ELP1, BBOF1, CPLANE2, STAG2, PTAR1, STX17, AASDH, ZFP3, CLCN6, ARHGEF9, IGF1R, GPAT3, WDR35, PLPBP, UPB1, TEKT2, ZNF397, IRF6, TMEM174, FKTN, MTPAP, CNNM2, BBS12, WWC2, TP53INP2, AP4S1, SLC35A3, FZD1, ARHGAP5, TACC2, CCDC121, FBXL20, TRMT1L, CDKN2AIP, FNIP2, NUDT7, WDR37, LRATD2, SCRN3, BOC, MTMR10, DMTN, ANKRD42, PEX3, SUPT6H, MOSMO, KDM3B, RREB1, FECH, ATXN7L3B, SKIC3, SLC22A24, CYP4A11, PKDREJ, SCN4A, LZIC, SPRED2, KMT5B, C11orf71, IVNS1ABP, KIDINS220, ATP6V1D, CENPS-CORT, TNFRSF19, SENP8, PLEKHF2, DYNC2H1, MAML2, ABCA5, RCOR3, KLF15, CIZ1, DAB2, PGAP3, ZNF570, OGA, MARF1, KCNK5, COL4A4, DNAJC22, PPM1A, ITGA6, KBTBD4, FAM168B, NCKIPSD, METTL25, RORC, ENOSF1, BCL2, RAB3IP, DYNC2LI1, PUM1, PGCKA1, SH2D4A, DBT, SEC24C, UCN3, ARID5B, RBMS2, PURA, ARHGAP42, SYDE2, CCNDBP1, TJP2, HHAT, SPRYD7, ZXDA, USP51, WBP4, BRD2, PMM1, DCTN1, BTBD9, BTBD7, ZNF395, ZNF527, FAM219B, LYRM7, PLEKHG3, EGLN1, PRP4K, TPRG1L, CLTRN, KRABD2, ALPL, CEACAM1, LRRC47, DIXDC1, SORBS2, ZNF697, TAPT1, TMTC2, BEX5, DOP1A, MLLT10, ABRAXAS2, CCDC47, OTUD3, KLHL11, CASKIN2, PXMP2, FPGT, MLNR, ACTR10, FAM47E, PAFAH1B1, ZNF155, RPRD1A, SLC22A6, ZNF566, MYO3A, ZBTB10, ACSM2B, POFUT4, OPA3, VPS36, NKAPD1, VWA8, NAPEPLD, SRP54, MTREX, ALDH7A1, MTURN, CHD9, MORN1, CPT2, SMAD4, GNB5, CWF19L2, PLPP1, ADD3, MAP7, TCF20, APOLD1, CDC14B, ZNF33A, ZNF24, FAN1, TUFT1, CFAP58, CYS1, HYCC2, LSM14B, WDSUB1, COQ7, TSPYL1, MAP3K13, ANAPC16, ALDH5A1, NTN4, FNBP1L, ASB17, ZNF274, SCAI, EFCAB14, POLR2A, VPS26C, VIPR1, PCK2, TEX9, APBB1, PHF3, ZBTB20, CASC3, RNF185, ZNF45, SCAF8, SEC14L1, CSTF2T, PRKCE, SF1, KAT7, PATZ1, APP, MTERF4, TMEM186, MAOB, RSF1, ACSL1, PRPF8, TEF, CLEC18B, ARHGEF10L, FAM161B, RIOK3, RELCH, ZNF507, CENPC, TRMO, BICRAL, MIDEAS, RGCC, FAM50B, DHTKD1, SCGN, SLC26A9, TOLLIP, ZNF221, MIGA1, SDHC, PDPK1, SLC12A4, AGO1, KBTBD7, CEP68, CCDC28A, ARID1B, ACAT1, SPTBN1, KIF1B, MOB3B, TEAD1, SLC25A44, ZMYND12, ABLIM1, SGCB, PEG10, FLT1, EXOC3, SLC10A2, FAM53B, LRP5, CDK20, BRD3OS, EP300, PABIR1, TGFBR2, KIF13A, TXLNG, VPS26A, TRIM7, PAIP2B, TBC1D19, TNIK, IFNLR1, FLRT3, CDKL5, MFAP1, TBC1D13, QRFPR, HYAL1, STK32B, HINT3, RAI2, MMUT, RALGAPA1, NUP62CL, ZBTB26, ALAD, PRXL2A, ZNF396, FOXO3, KIAA1671, HACL2, KCNJ3, ZC3H12C, CRB3, ACSS1, PCCA, AQP1, IL6R, ACBD4, PEX1, SLC12A6, PPARG, ATG2B, SOWAHC, ZNF33B, TMEM170A, DIP2C, ZFP37, TPPP, PEBP1, AKAP1, IRF2BP2, PRPSAP2, KIFC3, MXI1, WDR47, AR, TMEM171, IREB2, TTC21B, KLHL32, BSPRY, PDK4, ACAA2, SALL2, GATM, AFG1L, SLC39A9, TTC8, ETFDH, TMEM38A, KCTD16, FBXL4, AMOTL1, ATG14, GBA3, GLE1, DUSP3, PPFIBP1, RNF152, HERC3, SLC13A1, PDZK1, KATNA1, RCBTB2, CFAP43, SYNM, GALK2, ZRANB1, TRIM13, LRP2, PTPN21, FAM161A, CMBL, ZFP14, TMCC3, MDN1, ABCD3, ACVR2B, SOS2, RAB17, SLC26A1, ZSCAN18, EPB41L1, ASPG, KAZN, SCGB1D2, SPRY2, ANKRD46, FAAH, GCLC, SUGCT, TTC22, EPB41L5, BNIP3, FBXO9, PLEKHA1, DMAC2L, GLYR1, CYFIP2, EZH1, DSTYK, PPM1D, MLH3, RABGAP1, APC, EVC2, ZNF292, POLR2C, ZNF711, NRXN2, TMEM220, NIPAL3, MTFR1L, NHEJ1, AK7, ZNF260, TRIM44, INVS, TSPAN18, MPL, ATP11A, CIART, RERE, KIAA1217, CHAMP1, FREM1, ERICH5, MINDY2, RNF170, SURF6, KLF11, DDC, IFIT5, TMEM184C, FAT4, ANKRD27, ASH1L, SMC3, PHYHIPL, UBR2, AP3S2, RLN2, ZNF134, CC2D2A, PTPRA, AQP7, ATXN1L, KLHL36, CLCN5, TANGO6, PITPNC1, TACC1, LGR4, PTH2R, ERBB2, ZNF264, BBS2, METTL24, BRPF3, TOB2, HEXIM1, ZDHHC21, PTPRK, ZNF658, COL4A3, RNF38, SPTLC3, RIT1, CA4, MORN4, ATP7B, CTBP2, HMGCL, GGT1, CCDC25, SLC25A21, ARK2N, AQR, TNFSF13, COBLL1, LCMT2, RNF146, RAD17, NLRP6, SEPTIN10, PIK3C3, PIGO, TOM1L1, KLHL27, FRMPD2, YPEL2, DAB2IP, TSC1, DYNC1I2, EPS15L1, USP30, AUTS2, EXOSC2, MBD1, COX20, PRX, ZSCAN2, GLG1, RDX, AK9, SPG11, PHOSPHO2, RCAN2, WWC1, FBXO7, ZFP30, RAPGEF2, ST6GALNAC3, AJUBA, RLF, CNDP2, ZNF235, IQUB, ACSM2A, AGMAT, SOX6, SNX27, CYP4A22, EXD2, LDB2, PHACTR4, BEND7, CYB5R5, RGL1, ZNF470, DOCK1, TUB, ARHGEF12, CENPV, TMEM38B, AKR1C1, SAP30L, CHST9, MRPL49, AQP4, TNIP1, PCYOX1, KLF6, LMBRD1, BSDC1, PTGR2, ZNF420, LEO1, ZNF770, ZNF844, HNRNPH3, ZNF687, DYNLL2, FZD5, PTPRM, ALDH6A1, ZNF510, ZNF184, YWHAE, DHX38, ZNF14, LIN7A, CAVIN2, SEPSECS, SNX2, SETBP1, CCDC186, SNAPC3, KBTBD3, MTARC2, MGAM, GPRASP3, ZNF830, EMSY, MED17, AS3MT, GBA2, ACADL, METTL14, ZNF175, ITPRID2, TMEM245, TSPYL4, TTC19, USP33, STEEP1, CLVS2, CNTLN, CCDC122, SYNJ2BP, GIGYF2, SATB2, PPFIA1, MED29, RMND5A, ERLIN2, SLC2A11, INTU, CCNYL1, NCOR1, CCDC85A, SLC10A5, ZNF821, AP1G1, SCN4B, SIRT5, CIRBP, C17orf113, GOSR1, AFG2B, ZNG1B, MAPK8IP1, CDK19, ATL2, BTNL9, G6PC1, USF3, FRAS1, PRPF38A, SLC25A48, NUP160, AFDN, TMIGD1, OSBP, ZC2HC1A, LMTK2, SLC22A23, GRIK3, CLDN10, WDR31, EDNRB, AGPS, TRPM3, KIAA0319L, NAA35, DTWD2, CLASP2, SAMD15, VPS4B, EXOC7, HDHD2, WDR45B, SLK, ATOH8, JMJD1C, TNS1, SPATA6, GKAP1, PRMT5, MECP2, UTP4, CAMSAP1, IKZF5, PTGR3, DET1, B4GAT1, CD300LG, TSPAN7, SPIN1, SLC45A4, IFT88, HOXC10, CBX6, C11orf52, MEGF9, SLC22A8, DHFR2, PKD2, GLYAT, CGRRF1, SMARCA2, ECPAS, CLCN3, LSM14A, PALS1, PHC1, AVPR1B, SUCLA2, PDE9A, AKR7A2, WDR72, EHBP1, ARHGAP24, CAT, PBLD, ACAD8, ARSD, GRHPR, PCBP1, OPHN1, DNMBP, PLS1, ACVR2A, SPAG16, KIF21A, AFTPH, OSBPL9, NUBPL, FBXL16, CCP110, ZFYVE9, CUBN, MFN2, FAXDC2, NR3C2, MYL3, SF3A1, EVC, UBE3D, ZNF638, SLTM, METAP1, KLF9, MRPS18B, FUT6, NHLRC2, BCOR, CHRM3, RCHY1, BCL2L2, HOMEZ, LIPE, ARMH3, DLG3, RAB3GAP2, ASAH2B, CTDSPL, FAM110C, RNF121, GCC2, SLC22A13, CUL5, DDHD2, NAT8, TBC1D22B, WAC, CCDC89, ORC4, TJP1, STAT5B, SYN3, CIPC, BPNT1, HNF1A, IFIT1, POMT1, HADHB, TLL1, SLC25A23, UBAP2, SLCO4C1, SPOPL, MTHFR, ZBTB42, CCDC43, SCAPER, ZNF132, AJAP1, IFT122, EXOC6B, MB21D2, GMPR2, SMARCC2, KLF12, SRSF8, TTLL5, BTBD8, GRB10, OSBPL1A, TOPORS, HBP1, PTPN13, CTNNA1, ZNF441, PLCL2, ZNF554, RAB11FIP3, MARCHF8, SECISBP2, ZNF329, SLC25A4, ZFAT, ATP6V0A1, PPP2R1B, PRMT9, PCBD2, ALDH9A1, SLC6A13, TUBGCP4, HIC2, ZNF189, PRKAA2, LIFR, ZNF136, FMO1, KCNJ15, SFTPD, SIN3A, APOM, GPANK1, UFSP2, ZNF782, MLLT6, CABLES1, CPT1A, XPC, CNKSR3, PELI3, SETD3, GALNT15, ZNF649, AMN, SLC16A9, CLMN, NECTIN3, NAA30, INSR, ZSCAN21, MAST4, ANK3, ZNF774
